Gene lists read by software from the paper's tables and supplementary files (Rummagene). Names were converted to human gene symbols, whatever the organism studied; row order is not kept.

Genes (11): AR, BCCIP, ESR1, HSD17B12, HSD17B2, HSD17B7, PCNA, PRDX2, RNH1, SKP1, SULT1E1
Column: bcr3207-S1.DOCX-0-Additional_file_1_Table_S1_Primers_used_for_reverse_transcription_quantitative_real-time_PCR
Caption: using Trizol Reagent (Invitrogen, Burlington, Ontario, Canada) in 6-well plates and treated with DNase **1**  Additional file 1Table showing the primers used for reverse transcription quantitative real-time polymerase chain reaction  Click here for file

Paper: PMC3446355
